Paper: PMC5828150
Source: Rummagene, which extracts columns of genes from supplementary tables. Genes are given as human symbols even where the study used another organism, and not in the table's order.

Column: 13287_2018_779_MOESM1_ESM.docx-1-Gene
Caption: and Oligo (dT) primers (Invitrogen). PCR analysis of pluripotent genes was performed on a T**1**  Presenting primer and oligo sequences. (DOCX 20 kb)
Genes (7): GAPDH GATA1 HBB KLF1 RUNX1 SCN2A SOX17
